Gene lists read by software from the paper's tables and supplementary files (Rummagene). Names were converted to human gene symbols, whatever the organism studied; row order is not kept.

Genes (7): TIMP1, MMP2, TLR4, TIMP2, TIMP3, MMP8, MMP9
Column: srep24248-s1.doc-0-Gene
Caption: Supplementary Information

Paper: PMC4823661
